Gene lists read by software from the paper's tables and supplementary files (Rummagene). Names were converted to human gene symbols, whatever the organism studied; row order is not kept.

Genes (34): ARG1, BCL2, CD14, CD163, CD27, CD274, CD276, CD34, CD4, CD40, CD44, CD68, CD80, CD8A, CEACAM8, CTLA4, ESR1, FOXP3, GAPDH, GZMB, HAVCR2, ICOS, IDO1, IL7R, LAG3, NCAM1, PDCD1LG2, PTEN, PTPRC, S100B, SMN1, STING1, TNFRSF18, VSIR
Column: mmc7.xlsx-PROTEIN-Gene

Genes (1794): A2M, ABCB1, ABCF1, ABL1, ACOT12, ACSF3, ACTA2, ACTB, ACTR3B, ACVR1B, ACVR1C, ACVR2A, ACY1, ADA, ADAM12, ADGRE1, ADGRE5, ADH4, ADH6, ADM, ADORA2A, AFDN, AICDA, AIRE, AKAP1, AKR1C4, AKT1, AKT2, AKT3, ALCAM, ALDOA, ALDOC, ALK, ALKBH2, ALKBH3, AMBP, AMER1, AMH, ANGPT1, ANGPT2, ANGPTL4, ANKRD28, ANLN, ANP32B, ANXA1, APC, APH1B, API5, APLNR, APOA1, APOA2, APOA4, APOB, APOC2, APOC3, APOE, APOL6, APOM, APP, AQP9, AR, AREG, ARG1, ARG2, ARID1A, ARID1B, ARID2, ARMH3, ARNT, ARNT2, ASCL1, ASL, ASNS, ASPA, ASPG, ASPNAT, ASXL1, ATF1, ATF2, ATF3, ATG10, ATG12, ATG16L1, ATG5, ATG7, ATM, ATOX1, ATP11C, ATP2A2, ATP5F1D, ATP5ME, ATR, ATRX, AURKA, AURKB, AXIN1, AXIN2, AXL, B2M, BAD, BAG1, BAGE, BAIAP3, BAMBI, BAP1, BATF, BATF3, BAX, BBC3, BBS1, BCAT1, BCL10, BCL2, BCL2A1, BCL2L1, BCL6, BCL6B, BCOR, BDNF, BID, BIRC3, BIRC5, BIRC7, BLK, BLM, BLNK, BLVRA, BMI1, BMP2, BMP4, BMP5, BMP6, BMP7, BMP8A, BMPR1B, BNIP3, BNIP3L, BRAF, BRCA1, BRCA2, BRD2, BRD3, BRD4, BRD7, BRIP1, BST1, BST2, BTK, BTLA, C1QA, C1QB, C1QBP, C1R, C1S, C2, C3, C3AR1, C4B, C4BPA, C5, C5AR1, C6, C7, C8A, C8B, C8G, C9, CACNA1C, CACNA1D, CACNA1E, CACNA1G, CACNA1H, CACNA2D1, CACNA2D2, CACNA2D3, CACNA2D4, CACNB2, CACNB3, CACNB4, CACNG1, CACNG4, CACNG6, CALML3, CALML5, CALML6, CAMK2B, CAMP, CAPN2, CARD11, CARD9, CASP1, CASP10, CASP12, CASP3, CASP7, CASP8, CASP9, CBL, CBLC, CCL1, CCL11, CCL13, CCL14, CCL15, CCL16, CCL17, CCL18, CCL19, CCL2, CCL20, CCL21, CCL22, CCL23, CCL24, CCL25, CCL26, CCL27, CCL28, CCL4, CCL5, CCL7, CCL8, CCNA1, CCNA2, CCNB1, CCNB3, CCND1, CCND2, CCND3, CCNE1, CCNE2, CCNO, CCR1, CCR2, CCR3, CCR4, CCR5, CCR6, CCR7, CCR9, CCRL2, CD14, CD160, CD163, CD164, CD180, CD19, CD1A, CD1B, CD1C, CD1D, CD1E, CD2, CD200, CD207, CD209, CD22, CD24, CD244, CD247, CD27, CD274, CD276, CD28, CD300A, CD33, CD34, CD36, CD37, CD38, CD3D, CD3E, CD3G, CD4, CD40, CD40LG, CD44, CD46, CD47, CD48, CD5, CD53, CD55, CD58, CD59, CD6, CD63, CD68, CD69, CD7, CD70, CD74, CD79A, CD79B, CD80, CD81, CD83, CD84, CD86, CD8A, CD8B, CD9, CD96, CD99, CDC14A, CDC14B, CDC20, CDC25A, CDC25B, CDC25C, CDC6, CDC7, CDH1, CDH11, CDH2, CDH3, CDH5, CDK1, CDK2, CDK4, CDK6, CDKN1A, CDKN1B, CDKN1C, CDKN2A, CDKN2B, CDKN2C, CDKN2D, CEACAM1, CEACAM3, CEACAM6, CEACAM8, CEBPA, CEBPB, CEBPE, CENPF, CEP55, CES3, CFB, CFD, CFI, CFP, CGAS, CHAD, CHEK1, CHEK2, CHIT1, CHUK, CIC, CKLF, CLCF1, CLEC14A, CLEC4A, CLEC4C, CLEC4E, CLEC5A, CLEC6A, CLEC7A, CLU, CMA1, CMKLR1, CMTM4, CMTM6, CNOT2, CNTFR, COL11A1, COL11A2, COL17A1, COL1A1, COL1A2, COL24A1, COL27A1, COL2A1, COL3A1, COL4A3, COL4A4, COL4A5, COL4A6, COL5A1, COL5A2, COL6A3, COL6A6, COLEC12, COMP, COX4I1, COX5B, COX6A1, COX6B1, COXFA4L2, CPA3, CPSF7, CR1, CR2, CRABP2, CREB1, CREB3L1, CREB3L3, CREB3L4, CREB5, CREBBP, CRLF2, CRP, CSF1, CSF1R, CSF2, CSF2RB, CSF3, CSF3R, CST2, CT45A1, CTAG1B, CTAGE1, CTCFL, CTLA4, CTNNB1, CTSG, CTSH, CTSL, CTSS, CTSW, CUL1, CX3CL1, CX3CR1, CXADR, CXCL1, CXCL10, CXCL11, CXCL12, CXCL13, CXCL14, CXCL16, CXCL2, CXCL3, CXCL5, CXCL6, CXCL8, CXCL9, CXCR1, CXCR2, CXCR3, CXCR4, CXCR5, CXCR6, CXXC4, CXXC5, CYBB, CYFIP2, CYLD, CYP19A1, CYP8B1, DAB2, DACH2, DAXX, DDB2, DDIT3, DDIT4, DDX43, DEFB1, DEFB134, DEPTOR, DGLUCY, DIPK2B, DKK1, DKK2, DKK4, DLL1, DLL3, DLL4, DMBT1, DNAJC14, DNMT1, DNMT3A, DOCK9, DPP4, DSC3, DSP, DST, DTX1, DTX3, DTX3L, DTX4, DUOX1, DUSP1, DUSP10, DUSP2, DUSP4, DUSP5, DUSP6, DUSP8, E2F1, E2F3, E2F4, E2F5, EBI3, ECSIT, EDN1, EFNA1, EFNA2, EFNA3, EFNA5, EGF, EGFR, EGR1, EGR2, EHHADH, EIF2AK2, EIF2B4, EIF4EBP1, EIF5AL1, ELANE, ELK1, ELMO1, ELOB, ENDOG, ENG, ENO1, ENTPD1, EOMES, EP300, EPCAM, EPHA2, EPM2AIP1, EPO, EPOR, ERBB2, ERCC2, ERCC3, ERCC6, ERG, ERO1A, ESR1, ESR2, ETS1, ETS2, ETV1, ETV4, ETV7, EWSR1, EXO1, EYA1, EZH2, F12, F13A1, F2RL1, FAAP24, FADD, FAM124B, FANCA, FANCB, FANCC, FANCE, FANCF, FANCG, FANCL, FAP, FAS, FASLG, FBP1, FBXW7, FCAR, FCER1A, FCER1G, FCER2, FCGR1A, FCGRT, FCN1, FCRL2, FEN1, FEZ1, FGF1, FGF10, FGF11, FGF12, FGF13, FGF14, FGF16, FGF17, FGF18, FGF19, FGF2, FGF20, FGF21, FGF22, FGF23, FGF3, FGF4, FGF5, FGF6, FGF7, FGF8, FGF9, FGFR1, FGFR2, FGFR3, FGFR4, FH, FLG, FLNA, FLNB, FLNC, FLT1, FLT3, FLT3LG, FN1, FOLH1, FOS, FOSL1, FOXA1, FOXA2, FOXC1, FOXJ1, FOXL2, FOXM1, FOXO4, FOXP3, FPR1, FPR2, FPR3, FST, FSTL3, FUBP1, FUT4, FUT5, FUT7, FUT8, FYN, FZD1, FZD10, FZD2, FZD3, FZD4, FZD5, FZD6, FZD7, FZD8, FZD9, G6PD, GABPA, GADD45A, GADD45B, GADD45G, GADL1, GAGE1, GAS1, GATA1, GATA2, GATA3, GBP1, GBP2, GBP4, GDF15, GDF6, GHR, GIMAP4, GIMAP6, GLI1, GLI3, GLS, GLUD1, GLUL, GMIP, GNA11, GNAQ, GNAS, GNG12, GNG4, GNG7, GNGT1, GNLY, GOT1, GOT2, GPC4, GPI, GPR160, GPSM3, GPT, GPX1, GPX4, GRB2, GRB7, GRIA3, GRIN1, GRIN2A, GRIN2B, GSK3B, GTF2H3, GTF3C1, GUSB, GZMA, GZMB, GZMH, GZMK, GZMM, H2AX, H3-3A, H3-5, H3C10, H3C2, H3C8, HACD2, HAMP, HAVCR2, HCK, HDAC1, HDAC10, HDAC11, HDAC2, HDAC3, HDAC4, HDAC5, HDAC6, HDC, HELLS, HERC6, HES1, HES5, HEY1, HGF, HHEX, HHIP, HIF1A, HK1, HK2, HLA-A, HLA-B, HLA-C, HLA-DMA, HLA-DMB, HLA-DOA, HLA-DOB, HLA-DPA1, HLA-DPB1, HLA-DQA1, HLA-DQA2, HLA-DQB1, HLA-DRA, HLA-DRB3, HLA-DRB4, HLA-DRB5, HLA-E, HLA-F, HLA-G, HMGA1, HMGA2, HMGB1, HMGN5, HNF1A, HOXA10, HOXA11, HOXA9, HPGD, HPRT1, HRAS, HSD11B1, HSD17B8, HSP90B1, HSPA1A, HSPA2, HSPA6, HSPB1, IBSP, ICAM1, ICAM2, ICAM3, ICAM4, ICAM5, ICOS, ICOSLG, ID1, ID2, ID4, IDH1, IDH2, IDO1, IER3, IFI16, IFI27, IFI35, IFI6, IFIH1, IFIT1, IFIT2, IFIT3, IFITM1, IFITM2, IFNA1, IFNA2, IFNA8, IFNAR1, IFNAR2, IFNB1, IFNG, IFNGR1, IFNGR2, IFNL1, IFNL2, IFT70A, IGF1, IGF1R, IGF2R, IGFBP3, IGLL1, IHH, IKBKB, IKBKE, IKBKG, IL10, IL10RA, IL11, IL11RA, IL12A, IL12B, IL12RB1, IL12RB2, IL13, IL13RA1, IL13RA2, IL15, IL15RA, IL16, IL17A, IL17B, IL17F, IL17RA, IL17RB, IL18, IL18R1, IL18RAP, IL19, IL1A, IL1B, IL1R1, IL1R2, IL1RAP, IL1RAPL2, IL1RN, IL2, IL20RA, IL20RB, IL21, IL21R, IL22, IL22RA1, IL22RA2, IL23A, IL23R, IL24, IL25, IL26, IL27, IL2RA, IL2RB, IL2RG, IL3, IL32, IL33, IL33R, IL34, IL36R, IL3RA, IL4, IL4R, IL5, IL5RA, IL6, IL6R, IL6ST, IL7, IL7R, IL9, ILF3, INHBA, INHBB, INPP5D, IRAK1, IRAK2, IRAK3, IRAK4, IRF1, IRF2, IRF3, IRF4, IRF5, IRF7, IRF8, IRF9, IRGM, IRS1, ISG15, ISG20, ITCH, ITGA1, ITGA2, ITGA2B, ITGA3, ITGA4, ITGA5, ITGA6, ITGA7, ITGA8, ITGA9, ITGAE, ITGAL, ITGAM, ITGAV, ITGAX, ITGB1, ITGB2, ITGB3, ITGB4, ITGB6, ITGB7, ITGB8, ITK, ITPK1, JADE1, JAG1, JAG2, JAK1, JAK2, JAK3, JAM3, JAML, JUN, JUNB, JUP, KAT2B, KBTBD8, KDM5C, KDM6A, KDR, KEAP1, KIF2C, KIR3DL3, KIT, KITLG, KLF4, KLRB1, KLRC1, KLRD1, KLRF1, KLRG1, KLRK1, KMT2C, KMT2D, KRAS, KRT1, KRT10, KRT14, KRT17, KRT18, KRT19, KRT5, KRT7, KYAT1, L1CAM, LAG3, LAIR1, LAIR2, LAMA1, LAMA3, LAMA5, LAMB3, LAMB4, LAMC2, LAMC3, LAMP1, LAMP2, LAMP3, LAT, LBP, LCK, LCN2, LCOR, LCP1, LDHA, LDHB, LEF1, LEFTY1, LEFTY2, LEP, LEPR, LFNG, LGALS3, LGALS9, LGR5, LIF, LIFR, LIG4, LILRA1, LILRA3, LILRA4, LILRA5, LILRB1, LILRB2, LILRB3, LILRB4, LOXL2, LRP1, LRP2, LRP5, LRP6, LRRC32, LRRN3, LTA, LTB, LTBP1, LTBR, LTF, LTK, LY6E, LY86, LY9, LY96, LYN, LYZ, MAD2L2, MAF, MAGEA1, MAGEA12, MAGEA4, MAGEB2, MAGEC1, MAGEC2, MAML2, MAP2K1, MAP2K2, MAP2K4, MAP2K6, MAP3K1, MAP3K12, MAP3K13, MAP3K14, MAP3K20, MAP3K5, MAP3K7, MAP3K8, MAP4K2, MAPK1, MAPK10, MAPK11, MAPK12, MAPK14, MAPK3, MAPK8, MAPK8IP1, MAPK8IP2, MAPK9, MAPKAPK2, MAPT, MARCO, MASP1, MASP2, MAVS, MBL2, MBNL1, MBNL3, MCAM, MCAT, MCL1, MCM2, MCM4, MCM5, MCM7, MDC1, MDM2, MDM4, ME2, MECOM, MED12, MEF2C, MEFV, MELK, MEN1, MERTK, MET, MFGE8, MFNG, MGMT, MIA, MIB1, MICA, MICB, MIF, MKI67, MLANA, MLF1, MLH1, MLLT3, MLPH, MME, MMP1, MMP11, MMP3, MMP7, MMP9, MMRN2, MNAT1, MNX1, MPL, MPO, MPPED1, MR1, MRC1, MRE11, MRM2, MRPL19, MS4A1, MS4A2, MS4A4A, MS4A6A, MSH2, MSH6, MSR1, MSRB2, MST1R, MTF1, MTF2, MTOR, MUC1, MUC4, MUTYH, MX1, MXI1, MYB, MYBL2, MYC, MYCN, MYCT1, MYD88, NAALAD2, NANOG, NASP, NAT1, NBN, NCAM1, NCF4, NCOR1, NCOR2, NCR1, NDC1, NDC80, NDUFA1, NDUFA11, NDUFA12, NDUFA13, NDUFA2, NDUFA3, NDUFA6, NDUFA7, NDUFB1, NDUFB10, NDUFB11, NDUFB4, NDUFB7, NDUFB8, NDUFS7, NDUFS8, NECTIN1, NECTIN2, NEFL, NEIL1, NF1, NF2, NFAM1, NFATC1, NFATC2, NFATC3, NFATC4, NFE2L2, NFIL3, NFKB1, NFKB2, NFKBIA, NFKBIE, NFKBIZ, NGF, NGFR, NID2, NKD1, NKG7, NKX2-1, NKX3-1, NLRC5, NLRP3, NOD1, NOD2, NODAL, NOG, NOS1, NOS2, NOS3, NOTCH1, NOTCH2, NOTCH3, NOX1, NPM1, NPM2, NR3C1, NR4A1, NR4A3, NRAS, NRDE2, NRP1, NSD1, NSD2, NSD3, NT5E, NTF3, NTHL1, NTRK1, NTRK2, NUF2, NUMBL, NUP107, NUPR1, OAS1, OAS2, OAS3, OASL, OAT, OAZ1, OLFML2B, OLR1, OPN3, ORC6, OSM, OTC, OTOA, P2RY13, P4HA1, P4HA2, PAK3, PAK5, PALMD, PARP12, PARP4, PARP9, PASD1, PAX3, PAX5, PAX8, PBK, PBRM1, PBX1, PBX3, PC, PCK1, PCK2, PCNA, PDCD1, PDCD1LG2, PDGFA, PDGFB, PDGFC, PDGFD, PDGFRA, PDGFRB, PDK1, PDPN, PDZK1IP1, PEBP1, PECAM1, PF4, PFKFB3, PFKM, PGF, PGM2, PGPEP1, PGR, PHF6, PHGDH, PIAS4, PIK3CA, PIK3CB, PIK3CD, PIK3CG, PIK3R1, PIK3R2, PIK3R3, PIK3R5, PIM1, PIN1, PITX2, PKM, PKMYT1, PKP3, PLA1A, PLA2G10, PLA2G1B, PLA2G2A, PLA2G3, PLA2G4A, PLA2G4C, PLA2G4E, PLA2G4F, PLA2G5, PLA2G6, PLAT, PLAU, PLAUR, PLCB1, PLCB4, PLCE1, PLCG2, PLD1, PLK1, PLOD2, PMAIP1, PMCH, PMEL, PML, PMS2, PNMA1, PNOC, POLB, POLD1, POLD4, POLE2, POLR1B, POLR1G, POLR2A, POLR2D, POLR2H, POLR2J, POU2AF1, POU2F2, POU5F1, PPARG, PPARGC1A, PPARGC1B, PPBP, PPL, PPP2CB, PPP2R1A, PPP2R2B, PPP2R2C, PPP2R3A, PPP3CA, PPP3CB, PPP3CC, PPP3R1, PPP3R2, PRAME, PRC1, PRDM1, PRDX5, PRF1, PRG2, PRKAA2, PRKACA, PRKACB, PRKACG, PRKAR1B, PRKAR2A, PRKAR2B, PRKCA, PRKCB, PRKCD, PRKCE, PRKCG, PRKDC, PRKX, PRL, PRLR, PRM1, PRMT8, PROM1, PRR5, PRUNE1, PSAT1, PSEN1, PSEN2, PSMB10, PSMB2, PSMB5, PSMB7, PSMB8, PSMB9, PSMC4, PSMD7, PSPH, PTCD2, PTCH1, PTCRA, PTEN, PTGDR2, PTGER4, PTGS2, PTPN11, PTPN5, PTPRC, PTPRR, PTTG1, PTTG2, PUM1, PURA, PVR, PVRIG, PYCARD, PYCR1, PYCR2, PYCR3, RAB7A, RAC1, RAC2, RAC3, RAD21, RAD50, RAD51, RAD51C, RAD52, RAF1, RAG1, RANBP2, RASA4, RASAL1, RASGRF1, RASGRF2, RASGRP1, RASGRP2, RB1, RBL2, RBP4, RBX1, REL, RELA, RELB, RELN, REN, REPS1, RET, RFC3, RFC4, RGMB, RHOA, RHOB, RICTOR, RIGI, RIMKLA, RIMKLB, RIN1, RIPK1, RIPK2, RIPK3, RNF43, RNLS, ROBO4, ROCK1, ROPN1, ROR2, RORA, RORC, RPA3, RPL23, RPL7A, RPLP0, RPS27A, RPS6, RPS6KA5, RPS6KA6, RPS6KB1, RPTOR, RRAD, RRAS2, RRM2, RSAD2, RUNX1, RUNX1T1, RUNX3, RXRG, RYBP, S100A12, S100A7, S100A8, S100A9, S100B, SAA1, SAMD9, SAMSN1, SBNO2, SDHA, SELE, SELENOK, SELL, SELP, SELPLG, SEMG1, SERINC1, SERINC2, SERINC3, SERINC5, SERPINA1, SERPINB2, SERPINB5, SERPING1, SERPINH1, SETBP1, SETD2, SF3A1, SF3B1, SFN, SFRP1, SFRP2, SFRP4, SFXN1, SGK1, SGK2, SH2B2, SH2D1A, SH2D1B, SHC1, SHC2, SHC3, SHC4, SIGIRR, SIGLEC1, SIGLEC5, SIGLEC8, SIN3A, SIRPA, SIRPB2, SIRT4, SIX1, SKP1, SKP2, SLAMF1, SLAMF6, SLAMF7, SLC11A1, SLC16A1, SLC16A2, SLC1A5, SLC25A1, SLC2A1, SLC39A6, SLC7A5, SMAD2, SMAD3, SMAD4, SMAD5, SMAD9, SMAP1, SMARCA4, SMARCB1, SMC1A, SMC1B, SMC3, SMO, SMPD3, SNAI1, SNAI2, SNCA, SOCS1, SOCS2, SOCS3, SOD1, SOD2, SOS1, SOS2, SOST, SOX10, SOX11, SOX17, SOX2, SOX9, SP1, SPA17, SPACA3, SPANXB1, SPIB, SPINK1, SPINK5, SPN, SPO11, SPOP, SPP1, SPRED1, SPRY1, SPRY2, SPRY4, SRD5A2, SREBF1, SRP54, SRR, SRSF2, SSX1, SSX4, ST6GAL1, STAG2, STAT1, STAT2, STAT3, STAT4, STAT5B, STAT6, STC1, STING1, STK11, STK11IP, STMN1, SUV39H2, SYCP1, SYK, SYT17, TAB1, TACSTD2, TAF3, TAL1, TANK, TAP1, TAP2, TAPBP, TAPBPL, TBC1D10B, TBK1, TBL1XR1, TBP, TBX21, TBXAS1, TCF3, TCF7, TCF7L1, TCL1A, TCL1B, TDO2, TECR, TERT, TET2, TFDP1, TFE3, TFEB, TFRC, TGFB1, TGFB2, TGFB3, TGFBR1, TGFBR2, THBD, THBS1, THBS4, THEM4, THY1, TIAM1, TICAM1, TICAM2, TIE1, TIGIT, TIRAP, TLK2, TLR1, TLR10, TLR2, TLR3, TLR4, TLR5, TLR6, TLR7, TLR8, TLR9, TLX1, TMEFF2, TMEM140, TMEM163, TMEM45B, TMPRSS2, TMUB2, TNC, TNF, TNFAIP3, TNFAIP6, TNFRSF10A, TNFRSF10B, TNFRSF10C, TNFRSF10D, TNFRSF11A, TNFRSF11B, TNFRSF12A, TNFRSF13B, TNFRSF13C, TNFRSF14, TNFRSF17, TNFRSF18, TNFRSF1A, TNFRSF1B, TNFRSF25, TNFRSF4, TNFRSF8, TNFRSF9, TNFSF10, TNFSF11, TNFSF12, TNFSF13, TNFSF13B, TNFSF14, TNFSF15, TNFSF18, TNFSF4, TNFSF8, TNFSF9, TNKS, TNN, TNR, TOLLIP, TOP2A, TOX, TP53, TP73, TPI1, TPM1, TPM4, TPO, TPR, TPTE, TRAF1, TRAF2, TRAF3, TRAF6, TRAF7, TRAT1, TREM1, TREM2, TRIM21, TSC1, TSHR, TSLP, TSPAN7, TTK, TTPA, TTR, TUBB, TWF1, TWIST1, TWIST2, TXK, TXN2, TXNIP, TYK2, TYMP, TYMS, U2AF1, UBA7, UBB, UBC, UBE2C, UBE2T, ULBP2, UQCR10, UQCR11, UQCRQ, USP9Y, UTY, VCAM1, VCAN, VEGFA, VEGFB, VEGFC, VEGFD, VHL, VSIR, VTCN1, WDR76, WEE1, WIF1, WIPF1, WNT10A, WNT10B, WNT11, WNT16, WNT2, WNT2B, WNT3, WNT3A, WNT4, WNT5A, WNT5B, WNT6, WNT7A, WNT7B, WRN, WT1, XCR1, XPA, XRCC4, YTHDF2, ZAP70, ZBTB16, ZBTB20, ZBTB32, ZC3H12A, ZEB1, ZEB2, ZIC2, ZNF205
Column: mmc7.xlsx-GENES-Target

Paper: PMC11148514
